Paper: PMC8821924
Gene lists read by software from the paper's tables and supplementary files (Rummagene). Names were converted to human gene symbols, whatever the organism studied; row order is not kept.

Column: fcell-10-839876.nxml--Target_gene
Caption: TMCC2 were markedly positively linked to LRRC75A-AS1 expression in breast cancer as shown in **Table 4**  The expression correlation of miR-2114-3p with target genes or target genes with LRRC75A-AS1 in breast cancerR-valueFABP7RPL27ATMCC2KAT7SYNJ2BPTMEM209EFCAB11NEGR1TMEM119
Genes (7): KAT7, NEGR1, SYNJ2BP, TMEM209, EFCAB11, FABP7, TMEM119
